Gene lists read by software from the paper's tables and supplementary files (Rummagene). Names were converted to human gene symbols, whatever the organism studied; row order is not kept.

Genes (2): SMN1 BRI3
Column: Data_Sheet_1.docx-0-Unnamed_0
Caption: (weight = −0.02) and between SMA2 “tolerance” and I3 “attentional impulsivity” (weight = −0.04). **Supplementary Table 1**  Click here for additional data file

Paper: PMC9623168
